Paper: PMC5054554
Gene lists read by software from the paper's tables and supplementary files (Rummagene). Names were converted to human gene symbols, whatever the organism studied; row order is not kept.

Column: 12711_2016_254_MOESM9_ESM.xlsx-Holstein-Genes
Genes (46): ALX4, ANO5, ARRDC3, ATP2B1, CCDC124, CDH19, CNKSR3, COL11A2, CRYZ, CUTA, CYLC2, DAAM1, DARS1, DDX17, DNAI3, ESR1, FAM13C, FER, GALK2, GALNTL6, GFRA2, GNAQ, GRIN3A, H1-0, HIF1AN, IL20RB, ISOC1, JAKMIP1, LEP, LPP, MFSD11, MGST1, NOCT, OPN1SW, PES1, PLXNA4, RBFOX1, RET, SEPTIN11, SHROOM3, SIAH1, SLC28A3, UBE2E3, UBE2H, VSTM2A, WDFY1

Column: 12711_2016_254_MOESM9_ESM.xlsx-Simmental-Genes
Genes (39): ANAPC13, APOA1, ATP13A2, BCL2, CLOCK, CPXM2, EHD4, FANK1, FRMD4B, GUCA1A, HGF, LHPP, MITF, NECTIN2, OCIAD1, PARP16, PDE1A, PKNOX1, PPAT, PSMA1, PTPDC1, PTPRG, SCFD2, SERF1A, SERPINB5, SHQ1, SNAPIN, SOD1, SS18L2, STARD3NL, TAFA1, TARP, TMF1, TRIM32, UBLCP1, USP46, VPS50, WNT2, ZRANB1
